Paper: PMC4947184
Gene lists read by software from the paper's tables and supplementary files (Rummagene). Names were converted to human gene symbols, whatever the organism studied; row order is not kept.

Column: ncomms12222-s4.xlsx-amplifications-Supplementary_Data_3_Frequently_amplified_genes
Caption: Supplementary Data 3Frequently amplified genes
Genes (962): XRRA1, TG, PITPNC1, ADGRA2, VMP1, RNF19A, SLC16A6, PKHD1L1, PPP1R15B, YTHDF3, UBE2W, DCAF4L2, FABP4, LRRC3C, TMEM67, FADD, WFIKKN2, RSPO2, FOXH1, SBSPON, GAB2, RARA, TACO1, OMP, RBIS, SPATC1, TGS1, CACNG5, KRT36, IDO2, ARFGEF1, UBXN2B, OTOP2, SSH2, PRR11, PENK, SLC6A4, NACA2, MYBL1, TIGD5, GIT1, NGFR, BAG4, UTP23, LRRC24, RPL7, CYB561, LYZ, CDH26, GRINA, ENPP2, KCTD21, HOXB13, MAF1, CCDC47, PIGS, CHRAC1, LY6K, VPS28, MYO15B, WWP1, ADRB3, CANT1, RSF1, BPNT2, WIPI1, YEATS4, CASKIN2, DDX42, UNC13D, TM2D2, UNC119, FGF4, ZNF707, MRPS7, KRT26, SALL4, RPL8, PEX12, NSRP1, BTBD17, KRTAP3-3, SMG8, MYO18A, PGAP3, RAB2A, OSR2, TOM1L1, CD79B, PAK1, CIMIP1, DGAT1, RPL23, SOCS3, TNFAIP1, TSPYL5, GDPD1, DLX3, GOSR1, MROH6, ABCA8, DDHD2, IGFBP4, FDXR, RAB11FIP1, KRT15, POLDIP2, LRP12, CSPP1, GRHL2, POLD3, LY6E, GOT1L1, RHPN1, DCAF13, ERICH5, LETM2, MTDH, SDR16C5, ANGPT1, BEST3, CNBD1, ECM1, VMA12, XKR9, TSNARE1, H2AC20, NTAQ1, EPX, KRT38, CA4, GNA13, SF3B4, NOG, RIDA, IFT20, ST3GAL1, ZNF623, ZNF703, ZNF7, MYC, MAP2K6, NHERF1, ANKRD40, PROCA1, IGHMBP2, ITGA3, FER1L6, AZIN1, TYW2, SEZ6, DLX4, C8orf34, E2F5, FSBP, SRSF1, ADAMTSL4, KRTAP4-12, IL7, MTNAP1, KRT23, MRPL38, EFCAB3, ABHD15, IFNG, MOCS3, CRYBA1, FBXO32, RIPK2, KRTAP2-2, PDK2, COPS5, GLI4, MRPL13, EPN3, CPSF1, STMN2, NUFIP2, GSDMA, PLEKHA6, CFAP418, SLC38A12, TPBGL, PPP1R1B, VEZF1, NECAB1, BHLHE22, CD300C, SACK1A, ATP5MC1, RAPGEFL1, SMIM5, WIPF2, DSCC1, CYP24A1, ZBP1, LYN, NDUFB9, LYRM9, LIMD2, PLPBP, SPCS2, SLCO2B1, CDH17, CYRIB, RAD51C, PHF20L1, KRT25, HEATR6, RAB22A, NAPRT, PMEPA1, AGO2, CACNG1, NSMAF, MAL2, SLC16A5, CRLF3, CCT2, CA3, NARS2, CNOT2, PTPN1, SMARCE1, AKAP1, ZFAND1, SLC39A4, HOXB5, NUP85, CCND1, EIF3H, EME1, EFR3A, H3-3B, GALK1, KRTAP9-2, CEP95, SNTB1, FAM20A, TMEM70, JPH1, ATP6V0D2, OC90, PHB1, AARD, TANC2, HOXB9, PTDSS1, OR2AT4, ZFHX4, KIFC2, LRRC14, LGALS3BP, GNGT2, KAT7, TMEM94, CCDC182, ATP5PD, COIL, ALG8, KRT33B, MILR1, PSKH2, ERLIN2, ENY2, ERN1, COLEC10, NEK8, ACSF2, SAMD12, TMEM64, SHARPIN, PEDS1-UBE2V1, KRTAP5-7, MPO, MARCHF10, TARS2, SV2A, LLGL2, INTS4, ERBB2, SPAG1, TEX14, SYBU, SKA2, ZNF517, HOXB3, FLOT2, PLXDC1, TBX4, FBXL20, DCAF7, KRTAP4-6, SUPT6H, KRTAP4-7, LRRC10, CYTH1, DENND3, MAP2K3, LRRN2, UCP3, KRTAP16-1, ABCA9, DHRS13, TMEM74, TBC1D31, LPO, KLF10, RNFT1, MTSS1, ADCK5, CD300LB, KRT222, NBN, PDP1, MRC2, KRTAP4-3, PAAF1, UQCRB, HOXB4, ADAM9, RAD21, LYPD2, PHOSPHO1, KRT37, TSHZ2, PPME1, TACC1, WNT11, TBC1D16, SLC25A32, FADS6, CSMD3, RIMS2, GSDMD, ARL5C, ZHX2, KRTAP9-1, LAMA5, FGF3, TOB1, TAF2, SPACA3, RAD54B, KCNQ3, BRF2, BCAS1, NDUFC2, PNMT, ICAM2, GPT, VTN, VIRMA, EXOSC4, CRISPLD1, HSF1, RSKR, SARM1, ZBTB10, UTP18, CYP11B2, SAP30BP, ANXA13, RGS22, DEPTOR, MRPS28, PLAG1, CD300E, CRYBG1, TEX2, DNAJB13, GRIN2C, C17orf67, MYCBPAP, HLF, TRAPPC9, SLC46A1, CIBAR1, TMEM71, CD300LF, EEF1D, RPL23A, LAPTM4B, NOS2, SNX16, MRPS23, ODF1, ABCA10, PABPC1, XYLT2, GGA3, APOH, C1QTNF1, ENSA, SLCO4A1, FBXL6, SLC30A8, THRA, TPD52, TTYH2, KRTAP2-4, TMEM92, CACNG4, SDC2, IL26, PTRH2, EMC2, STXBP4, TSEN54, PREX2, NDUFAF6, PPP1R42, CTHRC1, KIF2B, ANKRD46, GDF6, CYP7B1, COA4, C2CD3, KRTAP1-3, CSF3, GPAA1, KRTAP1-5, MSL1, GFUS, NCALD, SOBP, DNAAF11, HID1, SNX31, SCPEP1, FTSJ3, MCMDC2, C8orf82, TAOK1, HOXB8, ERAL1, HOXB6, ANKRD13B, PCTP, ACER3, OPLAH, ZFPM2, GRB7, KCNH6, NR1D1, PSMD12, FRS2, ATAD2, KRT9, LGALS9, ADAM2, C8orf33, KRT27, SAMD14, MCL1, BRIP1, PHF12, VCPIP1, SLFN14, STARD3, DNAH17, UBE2V1, COL22A1, PSCA, PEDS1, ADHFE1, TMIGD1, FAM222B, FABP9, IDO1, CUEDC1, CEBPB, SLC7A13, B4GALNT2, EIF4EBP1, ZFTRAF1, KRT12, RTN4IP1, CNGB3, NKAIN3, ZNF34, DPM1, SLC52A2, ZPBP2, ANKFN1, KRT34, ANKRD60, PDSS2, BLMH, ZHX1, SNF8, CHCT1, RNF139, RPS21, TPCN2, TSPOAP1, ATAD5, CHD7, RAB3IP, CTSS, ZFP41, UBE2Z, PFDN4, ITGB4, CLVS1, KRT28, PIPOX, ORMDL3, SUPT4H1, KRTAP4-5, VCF1, TOX, SPOP, KCNS2, DOK5, LIPT2, PGM2L1, PMP2, ZFAT, CLTC, PUF60, YPEL2, TATDN1, SHANK2, PRKCA, ZNF16, RRM2B, TCIM, ASPH, ZNF250, WDR97, RPL30, PLPP5, DPY19L4, ZNF704, CEP112, HACE1, RAB34, DYRK2, MBTD1, SACK1H, CAPN5, NXPH3, TRIM65, KIF19, POPDC1, KCTD2, MTBP, DECR1, KRTAP5-8, RBM12B, LRRC59, LY6D, DYNLL2, CHCHD7, CA1, RUNX1T1, CD300A, PEX2, ABCC3, NSD3, PRAC1, SAXO6, BCAS4, ABRA, KRTAP3-1, LRRC69, EIF3E, ABCA5, CPD, POP1, CHAD, ZNF696, COMMD5, HHLA1, DGKE, CRH, FOXN1, HOXB2, DNAI2, GML, ZFP64, MSI2, RECQL4, TBC1D15, DDX5, KRT19, TRIQK, VPS13B, ARSG, NCOA2, ADNP, ZNF652, HOXB7, PPP1R16A, MMD, COX6C, MYO7A, B3GNT6, TAC4, USH1G, MTFR1, GPRC5C, MTERF3, KSR1, NUDCD1, PHACTR3, TCAP, JPT1, SLURP1, KCNK9, NT5C, IL22, HELZ, FABP12, CPSF6, MTMR4, DCSTAMP, AQP11, TNS4, TPH2, CCNE2, EBAG9, FBXO47, KRT31, MAP3K3, L1TD1, AXIN2, KRTAP2-1, GPR20, LACTB2, GSDMC, CHMP4C, KRTAP4-1, FGFR1, TBX2, LUC7L3, H2BC21, EXT1, HNF4G, GDAP1, ADAM18, HOXB1, GPR142, COL9A3, CCL2, ZNF217, RGS9, KLHL38, ZNF251, STAR, LY6H, MRPL21, FGF19, ZC3H3, OSGIN2, KRTAP1-4, POLR2K, INTS8, CCN3, GJD3, KRTAP17-1, ASAP1, MRPL27, RNF43, TP53I13, NME1-NME2, CCN4, PRKAR1A, OR4D1, MIF4GD, CDK12, RRS1, TERF1, POU5F1B, KCNG1, KPNA2, EFCAB5, PIP4P2, SLC33A2, KCNB2, IGF2BP1, ABI3, PPFIA1, RALYL, THEM6, GRB2, RAB37, UCP2, NME2, GOLPH3L, CLNS1A, CCR7, PI15, UBR5, YWHAZ, ABCA6, FBXO43, OR4D2, KCNE3, TMEM65, USP32, TTLL6, CACNB1, TONSL, MSC, GGH, SGK3, INTS2, TMEM97, BCAS3, GEM, ERLN, PDE7A, MIEN1, PSMC5, KRT24, NRBP2, NFASC, LRRCC1, MRGPRD, FABP5, LASP1, PTP4A3, LIN28B, DNAJC5B, MED1, MMP16, UNK, MKS1, CPA6, CABLES2, CPQ, RIPOR3, WASHC5, KHDRBS3, PLEC, PLEKHF2, ZC2HC1A, ATP6V1C1, NEUROD2, KRTAP2-3, CACNA1G, NSMCE2, RPRD2, SLA, TNFRSF11B, COL14A1, AMZ2, THAP12, KRT13, PSMD3, STAU2, PKIA, VAPB, TRIM25, PPP1R9B, LY96, SPATA20, MED24, ASH2L, MRPL58, ATP9A, SLC25A19, SPAG5, KRT39, SDK2, TRPS1, ACE, RNF169, CCDC166, PAG1, IKZF3, ELOC, OTUD6B, GIP, GSDMB, MED13, NAT9, TLK2, MRGPRF, SLC45A4, TRIM55, KRTAP4-2, ARMC1, KRTAP29-1, MYEOV, FBF1, C17orf58, KCNU1, SQLE, CAND1, LYNX1, NEU3, KRT10, SULF1, HSF5, SMURF2, HTRA4, HAS2, OXR1, GDPD4, CDC6, CA8, KCTD14, POLG2, APPBP2, TSKU, WSB1, KRTAP4-4, PRDM14, KRTAP9-9, ADGRB1, UVRAG, TOP2A, HORMAD1, PPM1D, CA10, NOL11, AAMDC, C8orf76, EMSY, MOS, SDCBP, CALB1, QRSL1, CASC3, ADAM32, PRPF3, ADCY8, TRIM37, RPS6KB1, ENGASE, CDC42EP4, KRTAP1-1, OTOP3, GATA5, TRPA1, RBBP8NL, DERL1, NME1, SGCA, NDRG1, TP53INP1, STAC2, THRSP, BEND3, LSM1, FAM110B, CDR2L, FAM135B, KRT32, ARC, USP36, MYRFL, RECQL5, FAM117A, ESRP1, MATN2, SDF2, TRIB1, P4HA3, VXN, STRADA, NDUFC2-KCTD14, SLC35B1, SCN4A, ZNF706, SCRIB, RPS20, LTO1, TMEM98, CD300LD, MED30, PRR29, SEPTIN4, CTTN, H2AC21, MDM4, KRT40, LRATD2, BPTF, PLEKHA2, RNF157, MAFA, CYC1, SRP68, CPSF4L, RDH10, PARP10, BAALC, CORO6, COG1, IMPA1, ANO1, FAM91A1, SLC10A5, TLCD1, DPYS, MROH1, RMDN1, SPAG9, TTPA, ARHGAP39, STK3, RSAD1, USP35, KRT33A, MTMR11, TRIM47, NTSR1, SLC13A2, CYP11B1, SLCO5A1, MAPK15, PPM1E, CA13, TUBD1, PYCR3, UNC5D, KRT35, SLC39A11, TMEM100, KRT20, TRAF4, CYP7A1, BLTP2, SMARCD2, SLC26A7, CALCOCO2, CPNE3, TOP1MT, COX11, NIPAL2, TRHR, PIK3C2B, SUMO2, MTRES1, TMEM68, RPL19, COL1A1, WBP2, PGS1, CA2, ARMC7, KRTAP3-2, HEY1, TRAM1, TCF24, PTK2, CHRDL2, BOLA1, RPL38, PARD6B, EYA1, ALDOC, SSTR2, ZNF572, ZHX1-C8orf76, KCNV1, FZD6

Column: ncomms12222-s4.xlsx-amplifications-Unnamed_1
Caption: Supplementary Data 3Frequently amplified genes
Genes (1000): PIP4P2, IL26, UNC13D, TACC1, PSMD3, MILR1, SPOP, KRTAP3-2, ZNF707, MAP2K6, LETM2, EFR3A, PRKCA, NME1, YWHAZ, RIMS2, UBE2W, SHANK2, CRISPLD1, NME1-NME2, COLEC10, TMEM74, ANGPT1, COX11, THEM6, SMARCD2, TNFRSF11B, GOSR1, KRT28, C17orf67, ABCA10, B3GNT6, MYO15B, RHPN1, MED13, RMDN1, ANKRD46, VMA12, SCRT1, CLVS1, RPL7, TPBGL, VMP1, BAALC, SLCO4A1, C8orf82, SULF1, QRSL1, PLEKHA6, KCNS2, TMEM65, KRTAP1-4, GDAP1, RAB34, CYRIB, FBF1, CPSF4L, CNGB3, RNF169, FOXH1, RAB3IP, ZFAT, KRT10, PPM1D, LACTB2, SDK2, RSF1, TOP1MT, MDM4, MYRFL, SLC6A4, C8orf76, DECR1, KRTAP4-3, MAP2K3, NEU3, CHCT1, EPPK1, DNAAF11, PPFIA1, RRM2B, LRRCC1, SSTR2, ARC, PGM2L1, TLCD1, TTYH2, PI15, FGF19, PRKAR1A, AGO2, CA13, TRAF4, ACER3, PHB1, PPP1R9B, CCDC166, C1QTNF1, IFT20, SRSF1, RECQL5, RRS1, RECQL4, GGA3, CEBPB, LASP1, SLC46A1, ATP5PD, SDR16C5, KCNU1, GNGT2, ITGA3, TBX2, XRRA1, GGNBP2, KRTAP4-12, LRP12, FABP4, NEK8, NEUROD2, IFNG, STAR, PEDS1-UBE2V1, KRTAP5-7, ATP6V1C1, FAM110B, KRTAP4-4, LRRC69, GDF6, NDUFC2, RPL19, GPRC5C, ZFAND1, IL22, VPS13B, SPCS2, BTBD17, PMP2, SAMD12, GJD3, PGAP3, DDX52, ZNF34, CDR2L, CDC6, ADAM18, COIL, GRINA, CCL18, GRB2, ADAM32, MATN2, TRAM1, ERAL1, GPAA1, CIMIP1, MAL2, KRT25, PHF12, LY6E, TMIGD1, POLG2, ICAM2, KRTAP4-2, C17orf58, KRTAP29-1, KCNQ3, WIPI1, KRT9, SLC52A2, CNOT2, CHMP4C, ZFPM2, CCDC47, PCTP, WSB1, NRBP2, OC90, CAPN5, IDO2, TMEM92, KRTAP4-6, ATAD5, DYNLL2, LY96, FABP5, STMN2, HNF1B, TSEN54, ATP6V0D2, KRTAP4-1, WBP2, SMURF2, PRR29, NDRG1, RPL23A, OMP, KRTAP2-1, CCR7, VCF1, SYBU, PARD6B, PRR11, GPR20, UCP3, SARM1, NCALD, PTPN1, CLNS1A, PARP10, FTSJ3, ARL5C, ZNF572, ACACA, MAF1, UVRAG, RNF43, KSR1, SNX31, ZNF250, CPSF1, LGALS9, EEF1D, C8orf33, TP53I13, PHF20L1, UBE2Z, DLX3, DGKE, TMEM94, PLEKHF2, IMPA1, FADS6, ADGRA2, MYEOV, GSDMD, SUPT4H1, GGH, SLCO5A1, NAT9, L1TD1, FAM91A1, HOXB5, ERLN, B4GALNT2, KRT24, PIGS, PAK1, PHACTR3, MSI2, TMEM100, LIPT2, ODF1, GSDMA, HOXB6, ZC3H3, COA4, TSPOAP1, UBR5, CCL16, TRIB1, CDC42EP4, TEX2, GDPD1, LSM1, TACO1, MIEN1, KRTAP16-1, KCNG1, NIPAL2, PIP4K2B, YEATS4, ANKRD60, FOXN1, RSKR, CHRAC1, TLK2, SUPT6H, CCNE2, KRTAP9-2, BLMH, HTRA4, MROH1, PEDS1, AMZ2, RTN4IP1, ACSF2, CD300A, TARS2, COL9A3, CACNG5, DNAI2, JPH1, HOXB13, KPNA2, GRIN2C, HHLA1, THRA, CLTC, TMEM97, DEPTOR, ATAD2, ABCC3, RSPO2, NFASC, ADCY8, ABI3, DERL1, BAG4, GDPD4, HOXB3, INTS4, ITGB4, RNF19A, TTLL6, BOLA1, HORMAD1, RAB37, ADRB3, SACK1H, FAM135B, VEZF1, ENGASE, CTHRC1, TRIM37, SGK3, DNAJC5B, SV2A, CYTH1, IGHMBP2, ENPP2, SOCS7, XYLT2, ZNF217, SPATA20, ZNF623, DCAF13, DLX4, GPIHBP1, NT5C, RNF139, DCSTAMP, MRGPRF, LAPTM4B, MARCHF10, RIPOR3, LRRN2, CWC25, MED24, RAB22A, EPOP, ERICH5, RPS21, PDSS2, OPLAH, ZBTB10, PLPP5, SALL4, MSC, MTNAP1, APOH, AQP11, SLC26A7, KRT222, ZNF704, OR4D2, TBC1D31, H2AC21, XKR9, FRS2, JPT1, HOXB2, DDHD2, BEND3, CDH26, TSPYL5, RAB11FIP1, KRT13, RPRD2, NDUFAF6, TP53INP1, MTDH, ASPH, EME1, SLC39A11, CD300E, SQLE, CCN4, SRCIN1, SMARCE1, PITPNC1, LRRC3C, NUFIP2, SOBP, AARD, UTP18, KCTD14, KRTAP4-5, HACE1, DPY19L4, KRTAP2-3, ZFTRAF1, TM2D2, LYNX1, KHDRBS3, PPM1E, CRH, ZFP64, CDH17, VPS28, KRTAP3-1, HOXB4, COG1, NSMCE2, EPN3, FSBP, POP1, SHARPIN, MBTD1, OSR2, TSHZ2, MLLT6, PNMT, NOL11, PAG1, PPP1R1B, VIRMA, RBBP8NL, CD300C, LHX1, OTOP3, TRPA1, NBN, CASKIN2, LY6K, PLXDC1, KCNB2, CTSS, KCNK9, DOK5, TCF24, SLC10A5, SRP68, PTK2, FBXO32, TAOK1, TRIM55, PRPF3, CA2, ADAMTSL4, PSMB3, KIF19, ENY2, C17orf78, PSMC5, CANT1, FABP12, HEATR6, ADAM9, PRAC1, LGALS3BP, SYNRG, BPNT2, DCAF4L2, MRGPRD, ZC2HC1A, EMC2, EMSY, POLR2K, FAM117A, MOCS3, HSF1, SDF2, MRPS23, TOX, CACNA1G, USP35, H2AC20, UBE2V1, CA1, NGFR, GIT1, STXBP4, NOG, FGFR1, FGF3, KLF10, STRADA, MKS1, FBXO47, OR2AT4, FAM20A, TMEM71, TNFAIP1, SF3B4, CFAP418, VXN, EPX, ANO1, WFIKKN2, MCMDC2, SLC25A19, NSMAF, KRT20, EFCAB5, KRT37, WIPF2, SOCS3, DHRS13, MYO19, IL7, MYBL1, KRT35, STARD3, CEP95, RARA, MAFA, AAMDC, HNF4G, TEX14, IGFBP4, PEX12, SPMAP1, MAP3K3, GAB2, BHLHE22, LYRM9, PREX2, ADNP, MTFR1, CNBD1, TG, MRPS21, SUMO2, ELOC, CD300LD, HAS2, ANXA13, OTUD6B, COL22A1, VTN, TGS1, GALK1, MRPL38, DPM1, KRTAP1-5, INTS8, ZNF7, POPDC1, AXIN2, MYC, CSF3, TYW2, E2F5, RBIS, PABPC1, ACE, SLC7A13, KRT36, ALG8, GPT, TAF2, RPS20, NDUFC2-KCTD14, KRT40, KRT26, PSKH2, MTMR11, SLC16A5, PLAG1, DNAH17, RAD51C, OR4D1, NDUFB9, PMEPA1, IKZF3, WASHC5, CPNE3, VAPB, ALDOC, ABCA9, NKAIN3, SGCA, PIGW, TNS4, H3-3B, GLI4, SLA, TMEM98, OSGIN2, TOP2A, FGF4, TERF1, MRM1, ADHFE1, KRTAP2-4, KAT7, PSCA, PLPBP, GEM, KRTAP2-2, ZNF517, LAMA5, CA4, CA3, CA8, SLC25A32, CACNB1, FER1L6, SPACA3, EFCAB3, IGF2BP1, ZFHX4, LIN28B, ZNF696, ARMC1, MRPL13, EIF4EBP1, NAPRT, TONSL, CRYBA1, RAB2A, KRT15, POLDIP2, PPP1R15B, SDC2, LY6H, RPL38, MRPS7, USP32, NUDCD1, UCP2, GSDMB, ESRP1, GFUS, CABLES2, CALB1, DCAF7, FABP9, ABCA5, SMIM5, MPO, MMP16, SLC33A2, PTP4A3, COL1A1, KRT39, SSH2, FBXL20, KRT34, KLHL38, POLD3, PAAF1, CRLF3, SLC30A8, GRHL2, ADCK5, RBM12B, ERLIN2, HOXB1, ANKRD13B, OTOP2, TOM1L1, ARHGAP39, LRRC10, CYC1, CYB561, SLURP1, CCDC182, TADA2A, OTUD7B, UQCRB, C2CD3, CASC3, DUSP14, SNX16, ARFGEF1, RPL30, CPD, LRATD2, ZHX1, ANKRD40, TANC2, ENSA, ABHD15, THAP12, EYA1, P4HA3, CD300LF, RPL8, GPR179, HEY1, NME2, SLC13A2, DSCC1, RIPK2, ZBP1, CCL15, OXR1, CPSF6, MYCBPAP, CPA6, WNT11, INTS2, KRTAP5-8, ZPBP2, NSD3, SMG8, ZNHIT3, GATA5, RNF157, BPTF, RGS9, SCRIB, TUBD1, AKAP1, KCNV1, LYPD2, HOXB7, ARMC7, SBSPON, NTAQ1, ZNF251, CYP7B1, GRB7, NXPH3, PIK3C2B, MRPL45, CYP11B1, PGS1, TSKU, GSDMC, NTSR1, ABCA8, MYO18A, THRSP, ERBB2, UNK, CATSPERQ, SAXO6, AATF, DENND3, PLEKHA2, EBAG9, TPCN2, SAP30BP, SLCO2B1, ZFP41, MROH6, PDE7A, PLEC, KCNE3, TPD52, CYP24A1, FLOT2, TBX4, FBXL6, ERN1, KRT33B, COX6C, KRT23, STK3, UTP23, KIF2B, DYRK2, MYO7A, WDR97, BLTP2, TRPS1, LRRC59, MIF4GD, CYP11B2, CCND1, LRRC24, TRAPPC9, CORO6, PTRH2, RPS6KB1, CACNG1, KCTD21, CALCOCO2, TBC1D16, SLFN14, RNFT1, WWP1, TRHR, AZIN1, CUEDC1, KRTAP4-7, TMEM70, STAC2, DNAJB13, KRT32, PHOSPHO1, CHCHD7, RDH10, COL14A1, KRTAP9-1, RUNX1T1, RAPGEFL1, H2BC21, TMEM64, PTDSS1, PUF60, BCAS4, IDO1, CAND1, ASAP1, ABCA6, CHD7, ZNF16, PKHD1L1, RALYL, TPH2, TCIM, NOS2, COPS5, KIFC2, PYCR3, MOS, STAU2, BEST3, FBXO43, DDX42, SPAG5, LYN, LYZ, PPME1, PPP1R42, PFDN4, NUP85, KRTAP1-3, PDK2, LLGL2, TRIQK, ANKFN1, PKIA, BRF2, NACA2, PENK, KRTAP1-1, SLC39A4, HOXB9, KRT38, ZNF703, KRT27, KRTAP3-3, NARS2, ADAM2, TIGD5, TRIM47, SCPEP1, PSMD12, FDXR, EXOSC4, BRIP1, ADGRB1, ORMDL3, MRPL58, PROCA1, LY6D, CISD3, MED1, SEZ6, ZHX2, MTRES1, CHAD, COMMD5, NSRP1, CCL14, ST3GAL1, LTO1, HLF, CA10, NCOA2, LIMD2, FZD6, CEP112, SNTB1, YTHDF3, CCL23, ECM1, HID1, CCT2, ZNF652, SDCBP, MED30, MTMR4, CIBAR1, SAMD14, SLC16A6, SPAG1, C8orf34, ARSG, MTSS1, TTPA, CHRDL2, ATP5MC1, RPL23, NECAB1, LUC7L3, EXT1, SLC38A12, ATP9A, EIF3H, RAD54B, ZNF706, TOB1, ASH2L, SCN4A, SACK1A, CCL2, NHERF1, RSAD1, PRDM14, TRIM65, GOLPH3L, DPYS, TMEM68, KCTD2, GPR142, BCAS3, LPO, MSL1, SKA2, UBXN2B, MCL1, CYP7A1, CPQ, FADD, POU5F1B, DGAT1, EIF3E, HOXB8, CACNG4, KRTAP17-1, PPP1R16A, ARHGAP23, CTTN, NR1D1, HSF5, CD300LB, TMEM67, MRC2, FAM222B, PIPOX, MRPL27, MTBP, PEX2, TAC4, RIDA, KRT33A, PDP1, GNA13, MRPL21, CD79B, HELZ, TSNARE1, KRT19, VCPIP1, CDK12, SEPTIN4, LRRC14, SPAG9, SLC35B1, SNF8, YPEL2, CSMD3, MMD, BCAS1, KCNH6, RAD21, TCAP, RDM1, KRT12, KRT31, RGS22, GIP, UNC5D, GML, TBC1D15, LYZL6, UNC119, SLC45A4, SPATC1, ABRA, APPBP2, BOP1, MRPS28, USP36, MTERF3, TATDN1, USH1G, TRIM25, MAPK15, KRTAP9-9, DDX5, GOT1L1, PCGF2, CSPP1

Column: ncomms12222-s4.xlsx-homoz_deletions-ensid
Caption: Supplementary Data 3Frequently amplified genes
Genes (274): PSMD7, RCBTB2, PRSS55, MTMR9, SLC7A5, MYOM2, TMEM163, SMCR8, CXCR4, SLC45A1, FAM168B, CLDN23, SLC47A1, ARL11, DEFA5, CFHR3, CLN8, DBNDD1, GOLGA8B, MBTPS1, UBB, DEFB136, TRIM13, STK24, ZFPM1, MED9, RERE, LPAR6, ARHGEF10, PIGL, TVP23B, NECAB2, TMTC2, DEFB135, DNAH9, SHISA6, XKR6, SLC22A31, SDR42E1, MTAP, JPH3, UGGT1, CMIP, HSD17B2, LRP1B, SOX7, FLCN, ERCC3, ANGPT2, TMEM11, AMMECR1L, ARHGEF4, KLHDC4, SPG7, RCBTB1, PLD6, CAB39L, PABPN1L, NT5M, KCNRG, SGCZ, ITM2B, PEMT, DEFA4, TBC1D28, HAUS1, EBPL, PRPSAP2, MAP3K2, SAP130, ARK2C, LYPD1, FOXC2, EPN2, SPATA2L, SPRYD7, TDRP, DRC3, TKTL2, DRC4, COTL1, ZNF469, HS6ST1, ZNF18, ANKRD30B, LLGL1, FOXL1, ZNF276, C16orf95, CYBA, CDT1, DARS1, TNKS, HNMT, ACSF3, TOM1L2, ERI1, PTEN, MYO15A, CMC2, ALDH3A2, SLC5A10, DHRS7B, TRPV2, LCT, PIEZO1, HSBP1, DRG2, SETDB2, DEF8, TUBA3C, SPATA33, PRDM7, PHF11, TRMT9B, MAP1LC3B, BCO1, AGPAT5, DEFB134, GATA4, TNFRSF13B, MPRIP, RAB6C, GID4, C16orf46, ZRANB3, CCNT2, MZT2A, PLEKHB2, DNAAF1, CTSB, CSMD1, MFHAS1, NCOR1, MC1R, GPR17, FLII, GPR39, RAI1, ZNF778, VMA22, CDADC1, DYNLRB2, TAF1C, CDKN2A, ERICH1, MAP2K4, BANP, MSRA, FNDC3A, PPP1R3B, ATP2C2, ZNF624, TMA16, OR4C11, CPNE7, MAP3K19, CDH13, CENPN, GALNS, KPNA3, RNF166, HSDL1, TCF25, SHMT1, ZCCHC14, KCNJ12, MLNR, LONRF1, ALKBH5, SPOPL, CENPV, MCPH1, WFDC1, GAN, EVPLL, FAM167A, RB1, ADAD2, MLYCD, RPL13, SREBF1, MYO7B, CYP27C1, FBXO25, USP10, PROC, SFT2D3, COPS3, TOP3A, SMPD4, MZT2B, GPR148, CBFA2T3, THSD7B, DEFA6, LRRC75A, CYSLTR2, KCNG4, MAF, MTHFSD, TUBA3D, DPEP1, POLR2D, RP1L1, GRAP, FARP1, TUBB3, ANKRD11, ZNF287, C8orf74, PLCG2, CA5A, ARK2N, DLC1, APRT, NEIL2, FANCA, RAB3GAP1, CTU2, ACMSD, ATAD1, CDH15, C8orf48, MEAK7, TUBA3E, WWOX, KBTBD11, FBXO31, IL17C, MIEF2, DLGAP2, IMP4, RASD1, FBXW10, NXPH2, FDFT1, DEFB1, TRAPPC2L, LIMS2, MCM6, ATMIN, AMER3, FOXF1, MAP2K3, MVD, ATPAF2, CDK10, OSGIN1, NCKAP5, R3HDM1, CDYL2, NINJ2, CDKN2B, KLHL36, PTPN18, SLC38A8, CHMP1A, MGAT5, MPHOSPH6, UBXN4, WDR33, SNAI3, SPIRE2, SACK1G, VPS9D1, IWS1, BLK, GCSH, SMAP2, ZNF596, ZC3H18, KLLN, SLC35G5

Column: ncomms12222-s4.xlsx-homoz_deletions-symbol
Caption: Supplementary Data 3Frequently amplified genes
Genes (277): SREBF1, HAUS1, FOXF1, CLDN23, ZRANB3, ZCCHC14, WFDC1, FDFT1, DEFA4, LRRC75A, DNAAF1, ALDH3A2, CDADC1, MTAP, RPL13, COTL1, SFT2D3, LONRF1, MLYCD, FLCN, LRP1B, HS6ST1, NECAB2, FOXL1, TDRP, ATP2C2, TOM1L2, WWOX, ANKRD11, SPATA2L, THSD7B, MYO7B, SPOPL, AGPAT5, SPIRE2, PABPN1L, COPS3, SMPD4, MTMR9, CCNT2, CTSB, GATA4, MVD, NCKAP5, FANCA, CTU2, SLC45A1, POLR2D, FNDC3A, CXCR4, DEFB134, AMER3, TBC1D28, C8orf48, ATPAF2, ZNF624, TRMT9B, SMCR8, RAI1, MCPH1, PRPSAP2, BCO1, ERCC3, ARK2C, UBXN4, SLC5A10, CENPN, RAB3GAP1, ARHGEF10, SHMT1, MAP2K4, AMMECR1L, PCDH20, ACMSD, RAB6C, VMA22, HNMT, CBFA2T3, APRT, PTEN, KLLN, SNAI3, MSRA, KCNJ12, STK24, CDH13, SOX7, GCSH, NEIL2, IL17C, WDR33, TMTC2, CDKN2A, ZNF18, SLC38A8, MAP3K19, UBB, DNAH9, C16orf95, RASD1, ZFPM1, FLII, PROC, FARP1, TMEM163, MPHOSPH6, LLGL1, ZNF596, KLHL36, TMEM11, RB1, FBXO25, DYNLRB2, ADAD2, LPAR6, PTPN18, DHRS7B, MGAT5, GALNS, JPH3, OSGIN1, GOLGA8B, FBXW10, DRG2, UGGT1, PLCG2, MPRIP, OR4C16, KCNRG, GAN, EVPLL, PIEZO1, MFHAS1, SETDB2, DPEP1, CA5A, XKR6, GRAP, SACK1G, CLN8, LCT, TOP3A, CMC2, TNFRSF13B, SLC22A31, DBNDD1, ITM2B, DARS1, ZNF469, MAP2K3, ANGPT2, ARHGEF4, ERI1, ZNF778, HSDL1, GPR39, TRPV2, RERE, DRC3, SMAP2, DEFA6, CSMD1, PHF11, MBTPS1, MZT2A, MIEF2, SPATA33, ALKBH5, KCNG4, MAP1LC3B, MCM6, SHISA6, SAP130, DEFB136, HSD17B2, CHMP1A, CDYL2, CYP27C1, C16orf46, CDK10, DRC4, ZC3H18, NINJ2, BANP, MYOM2, TUBA3C, MAF, KPNA3, RP1L1, RNF166, DLC1, FBXO31, SLC7A5, USP10, DEF8, MC1R, TKTL2, NT5M, MYO15A, PRSS55, MEAK7, C8orf74, GPR17, LYPD1, CFHR3, EBPL, TVP23B, CDH15, SDR42E1, SPRYD7, MTHFSD, TRAPPC2L, FAM168B, TNKS, CAB39L, SLC47A1, TRIM13, CDKN2B, PRDM7, ZNF276, TAF1C, ARK2N, GPR148, PSMD7, PPP1R3B, ACSF3, MLNR, OR4C11, ARL11, GID4, CPNE7, PLD6, ATAD1, R3HDM1, DLGAP2, NCOR1, LIMS2, PLEKHB2, TMA16, FOXC2, IWS1, CDT1, PRAG1, VPS9D1, SLC35G5, MAP3K2, NATD1, ANKRD30B, DEFA5, TCF25, MED9, KLHDC4, PIGL, NXPH2, SPG7, FAM167A, MZT2B, ZNF287, IMP4, DEFB1, SGCZ, BLK, CYSLTR2, EPN2, RCBTB2, DEFB135, ATMIN, TUBA3D, CMIP, HSBP1, CENPV, CYBA, RCBTB1, ERICH1, PEMT, TUBA3E, KBTBD11
